Source: Rummagene, which extracts columns of genes from supplementary tables. Genes are given as human symbols even where the study used another organism, and not in the table's order.

Genes (25): RPS29, PCBP1, MAP2K2, RPL38, RPL41, RPS28, SUN2, RPL39, RPL36A, KLF2, RPS10, RPS21, GNLY, TAF10, GRK6, LYN, RPS27, FMNL1, TMA7, COTL1, SRM, ARPC2, PTOV1, RAC1, CEBPD
Column: 41467_2021_23621_MOESM4_ESM.xlsx-Figure_3b-Figure_3b

Genes (167): FOSB, RBM38, SRSF5, GRK6, CCL4, NFKBIA, SUN2, SRRT, RPL36A, KLRK1, MAP3K8, FYN, NFKBIZ, PDE4B, ITGB1, ARF6, DYNLT1, CDKN1B, PPP1R10, CCL3L1, ZFP36, PCBP1, CCNL1, ARPC2, H3-3B, SELPLG, TCF7, SUB1, CCL5, CTSW, UQCRFS1, LTB, ARL4C, LAMP1, FLI1, CMPK1, TUBA1A, RESF1, COTL1, KLRD1, ENC1, GBP5, EFHD2, NSG1, VIM, GIMAP1, H4C3, SERINC5, SRSF9, HLA-DRA, BTG2, RNF19A, FCGR3A, DNAJB1, CD5, SRSF2, ATP5ME, PRMT2, KLF2, TNFAIP3, DENND2D, CD6, GIMAP7, PTP4A2, NR4A2, H1-10, SRM, JUN, SAMSN1, P2RY8, DDIT4, RGS1, VPS37B, DIP2A, CLEC2B, NELL2, GIMAP6, LBH, VAMP2, LITAF, HNRNPLL, DNAJB6, CST7, FMNL1, SRGN, SYNE2, RPS29, SELL, NCR3, MZT2B, HLA-DQA1, ARID5A, PIM1, YPEL3, HLA-B, HLA-DRB1, IFITM2, GPR65, MTFP1, SLC2A3, PRF1, PTGER2, CEMIP2, MT-ATP8, HNRNPL, PIK3R1, HMGB2, ZEB2, SCML4, RNF125, LDHB, ZFP36L2, SSBP4, DUSP2, RPS10, PDE4D, CD74, CXCR4, AHNAK, DUSP1, MT2A, XBP1, SLFN5, RPL41, TBX21, S1PR5, LEF1, ERAP2, NKG7, RPS26, FLT3LG, BTG1, CREM, SKIL, CMC1, CYBA, KLF6, IL7R, IRF1, GZMA, CEBPB, RPS21, JUNB, TMA7, ODC1, SELENOK, TENT5C, C12orf75, SYTL3, DDX17, TAF10, RAC1, RPS27, PPP2R5C, SSU72, NOSIP, HERPUD1, EIF4G2, RUNX3, CITED2, TMEM123, PPP1R15A, CORO1B, ARHGAP15, FOS, PET100, LDLRAP1
Column: 41467_2021_23621_MOESM4_ESM.xlsx-Figure_5b-Figure_5b

Genes (189): ARHGAP30, P2RY8, EIF3G, TUBA1A, RPS10, CD3E, CEBPD, MYOM2, ARPC2, RUNX3, TSC22D3, F2R, AUTS2, MBP, MTSS1, KLF2, ZFP36, PET100, KLF6, AREG, HSPA8, SLA2, MT-ND6, GZMH, TENT5C, SAMD3, RPS21, BIN1, GADD45B, SERTAD3, RPL7, CCL5, CD53, GIMAP7, RPS2, MAP3K8, MT-ATP8, FLNA, ACTG1, LAIR1, KLF3, METRNL, ARL4C, ANXA6, PPP1R15A, ZNF331, LY6E, BTG1, SUN2, ATP5ME, EIF4G2, GZMK, RPS28, DDX17, RPS20, RNF213, KIR3DL1, SYNE1, SSBP4, RPS27, ADGRE5, TNFAIP3, AHNAK, HLA-DRB5, CITED2, TAP1, SRM, ERN1, IFI27L2, CREM, ARGLU1, FOS, FOSL2, FGR, FMNL1, RCC1, SELENOK, BTN3A2, RPL37, CD52, H3-3B, YPEL3, RAC2, PCBP1, TAGAP, SYNE2, RPL38, PTGDR, PIK3R1, XCL1, CMPK1, CD160, TRAF3IP3, TUBA1B, HLA-E, DNAJB6, ACTR3, RPL36A, GRK6, CDKN1B, TMA7, RGS2, BTG2, PRMT2, CD48, H4C3, SYTL3, IRF1, CXXC5, HSP90AA1, CORO1A, RPS29, GPR65, DUSP2, MAP2K2, SEPTIN7, UCP2, ERAP2, MYO1G, FLI1, ENC1, HLA-B, RPL34, DUSP1, CEMIP2, PDE4D, CCND3, COTL1, CEBPB, FCMR, SLFN5, XCL2, SSU72, RPL37A, IFNGR1, S100A9, HNRNPL, ADGRG1, MT-ND4, SPOCK2, C1orf162, DENND2D, DDX6, MT-ND3, ADD3, LYN, GIMAP6, TXNIP, GNLY, RPS26, NR4A2, ZFP36L2, PTGDS, GIMAP1, MZT2B, BHLHE40, S100A6, DYNLL1, MYH9, SASH3, CX3CR1, RPL39, VPS37B, ITGB7, KLRK1, CXCR4, DDIT4, PTPRCAP, UBC, IL32, TCF25, JUNB, TECR, MAFF, PTPN6, PIM1, NCR3, CCL4L2, DYNLT1, RPL41, DIP2A, VAMP2, PLEK, RAC1, MAPRE2, TAF10, TUBB, TMEM107, SPON2
Column: 41467_2021_23621_MOESM4_ESM.xlsx-Figure_6b-Figure_6b

Genes (123): IFI44L, ARF6, COTL1, RGS2, PELI1, STX7, KLF6, RPS4Y1, TMA7, JUNB, DUSP1, COCH, RPL38, RPS2, CYB561A3, CXXC5, KDM4B, ITGA4, DYNLL1, VAMP2, SCIMP, AHNAK, TRIM38, CXCR4, PPP1R14A, RPS21, PDE4B, FMNL1, SRSF11, FCMR, EIF4G2, PIM3, SLC2A3, BTG2, ARGLU1, RPS29, FLNA, LBH, RPL41, IRF1, PTOV1, IL10RA, CHPT1, GRK6, MX1, BIN1, SRM, ITSN2, KLF2, LYN, NFKBID, ERAP2, FOS, MZT2B, EMP3, SIT1, GPR183, PARP15, GAPT, TPD52, RPL7, IRF7, HLA-DRB1, EAF2, XAF1, SRSF5, PLPP5, CORO1B, GSTP1, HERPUD1, EZR, NBPF14, KLK1, H4C3, RPS27, PIM2, MT-ND3, SUN2, IFITM1, CCNL1, ODC1, SSU72, ZFP36L2, HLA-DRB5, CMPK1, NBPF26, TAPBP, NRROS, IL4R, H3-3B, RHOB, TSC22D3, TAGAP, CLEC2D, RPL39, MAP3K8, BTG1, TTN, RBM39, PPP1R15A, FCER2, TRA2A, MTDH, TXNIP, YPEL3, ARID5B, ADK, RPS26, IRF8, RPL36A, RALGPS2, RAC1, BCL3, CD180, CD83, CD24, BRD2, SMCHD1, RPS10, TLR10, PCBP1, DDX17, MT-ATP8
Column: 41467_2021_23621_MOESM4_ESM.xlsx-Figure_S7d-Figure_S7d

Paper: PMC8190301
